Paper: PMC7025138 (part 7 of 13)
Gene lists read by software from the paper's tables and supplementary files (Rummagene). Names were converted to human gene symbols, whatever the organism studied; row order is not kept.

Column: mmc2.xlsx-Table_S6-Unnamed_244
Genes (40): ABL2, AKAP9, ARL15, ARL5C, BLM, CABLES2, CCDC177, CENPK, CPEB4, CTSC, DPY19L1, DRAM2, FAM181A, FXN, GLIS3, GYPE, HSDL1, IMMP2L, KCNT2, LILRA6, NFIA, NTRK3, OR10W1, OR9I1, PAX8, PCMTD2, PNMA3, QSOX1, RPS23, SAXO6, SBK2, SFXN5, SHISAL2A, STYK1, TMCO6, TMED3, TMEM131L, TSSK6, TTI1, ZBED5

Column: mmc2.xlsx-Table_S6-Unnamed_245
Genes (40): ABCD3, ABLIM2, AHR, ANKRD9, BET1L, C1QTNF2, CDC123, CDKN2C, CHRNB1, CLASP1, CST3, DPYD, FBXO41, FBXO43, GOT2, GRK1, GSDME, HAUS2, HIRA, ICAM3, IWS1, KRI1, LPAR6, METTL17, MFNG, MTBP, NUDT15, OAZ3, PDE10A, PLA2G2F, PRAF2, RBM8A, SLF2, SVEP1, TCF23, TMEM69, TMPRSS3, TNS4, TRPC4AP, UCN3

Column: mmc2.xlsx-Table_S6-Unnamed_246
Genes (40): ACE2, AMIGO1, ARF1, ASB8, ATAD3B, ATP12A, BOK, BTBD3, CCDC90B, CCND3, CDHR3, CDKL4, CMTM6, COMTD1, EXD1, FAM220A, FOCAD, FOXA3, HNF4A, HOXD8, IL22RA2, IPO11, KHNYN, LRRC4, LTBP4, MAP3K13, MYBPH, OR1K1, ORAI2, PPP2R3C, PRKAG1, RBBP5, RPL36AL, S1PR3, SAMD9, SNRNP70, TNPO2, TRMT9B, USP24, ZNF432

Column: mmc2.xlsx-Table_S6-Unnamed_247
Genes (39): ARHGDIG, CACNG8, CCDC8, CCNJL, CD247, CLIC4, EDN2, EML6, FCHO2, FLYWCH2, FSCN2, GMEB1, GNB1L, HEPACAM2, JAK3, KIR2DL4, KLHL25, LAPTM5, LMLN, MARS2, MAU2, MCMBP, MORF4L1, MTERF2, MYF5, NFKBIB, OPN3, ORMDL2, PCDHB15, PWWP3B, RNF38, SFI1, SPATA31F1, SPRR2D, SURF6, TEDDM1, TLNRD1, ZFC3H1, ZNF93

Column: mmc2.xlsx-Table_S6-Unnamed_248
Genes (39): ACCS, ACTA2, AKAP7, ATOX1, CARMIL1, CBR1, CNFN, CSRNP3, DKK2, EIF3K, EIF4ENIF1, GOLGA2, GRK6, HBE1, MLLT1, NAALADL1, NPHP3, NQO2, NTNG1, NUP107, PHKG1, PIGZ, PLA2G4A, POLR1A, RBP7, SGSM1, SKIC8, SLC71A2, SORBS3, SPHKAP, SSC5D, TBC1D13, TCEA1, TMEM35A, TMEM68, TRIOBP, TSHZ3, ZKSCAN4, ZNF43

Column: mmc2.xlsx-Table_S6-Unnamed_249
Genes (40): BBS7, CCDC27, CCDC91, CDIP1, CDKN2B, CNOT4, CYP2C8, CYP39A1, DCAF4L2, DMPK, DNAI2, ENY2, FAM43B, GALNT12, GPANK1, ICAM1, IFNW1, IGSF22, IMPA2, KLF3, LRBA, MAGOH, NFE2L1, OR13H1, OR6A2, PCGF6, PGAP6, PLCG1, RIC3, RIC8B, RNF19A, SENP3, SGCD, SNTG1, SYN1, TCF25, TMEM139, TNS2, ZCCHC14, ZNF787

Column: mmc2.xlsx-Table_S6-Unnamed_250
Genes (39): ABHD17B, AHCY, ALG2, API5, B3GALT5, BCL3, BUD23, COBL, CRACR2B, CREBL2, CTTNBP2, DCAF1, ECT2L, EFCAB7, EHMT1, ERCC3, H2AC6, HOXA3, IFT43, IPO8, IRX2, LEPR, OARD1, PI4KB, PLAC8L1, PSMD1, RASEF, SCRN1, SHROOM2, SLC5A3, SLX4, SPINK4, STC1, SUPT4H1, TIMMDC1, TMEM185A, USP8, VANGL1, ZYG11A

Column: mmc2.xlsx-Table_S6-Unnamed_251
Genes (38): ABCG8, ADH5, AGT, AQP2, BMPR2, CCDC92, CD3G, CDH16, DENND1A, DISP1, DLGAP4, FAM110A, FICD, GALNT6, GPR34, GRM8, LGI4, MRPL33, OPA3, OR52H1, PDGFB, PLIN4, POLB, RNF167, RPL18, RPS4X, SARAF, SBF1, SERBP1, SLC25A46, SRSF5, TCP11, TRIM27, TRIM66, VCAN, VPREB1, ZNF33B, ZNF536

Column: mmc2.xlsx-Table_S6-Unnamed_252
Genes (40): ACY3, ADCK5, ADD1, ADO, ALG6, ATXN7L3, BARX2, BDNF, CEP63, CEP85L, CHERP, CHTF8, CSNK2B, DGKD, ERVMER34-1, FNDC9, GDE1, GRM6, HK3, KLK15, LENEP, LMBR1L, LRRC8D, MRPL45, MRPS18C, OR52N5, PCMTD2, PCSK1, PSD4, PSMA3, RASL10B, SEMA6C, SPAG4, SRSF2, SULF1, TEX38, TMEM163, TMEM81, TSC2, USP31

Column: mmc2.xlsx-Table_S6-Unnamed_253
Genes (39): ADA, AHR, ANXA4, CA13, CNNM2, EBF4, EEF1AKMT3, ESPNL, FBLN2, FSD1, GPRC5A, GYPB, HOXC11, IL12RB2, IL2RA, KATNB1, KIF3C, KLHL15, KRTAP13-2, MYL3, NME6, OR4D1, PARP4, PRKCZ, PRPSAP2, RECQL5, RIDA, RNF43, SDK1, SFT2D2, SLC4A9, STX16, SYCP3, SYMPK, TPRN, TRIM24, TTC33, VWA1, ZNF341

Column: mmc2.xlsx-Table_S6-Unnamed_254
Genes (39): ADAMTS2, ARHGAP1, ATXN2, BRIX1, CCDC148, CLIP3, CMTM6, CNNM4, CTCFL, CXCR3, DKK3, DLST, FAM167B, FLOT2, FOLR3, GCNT1, GLDC, GLRX, HILPDA, HRAS, IFRD2, KLHL22, LIN7A, MANEA, NFATC2IP, NT5C3B, OR51B5, OR8D4, PEA15, POGLUT3, POLDIP2, PRPS2, RPS6, SCAF1, SLC1A6, SLC25A48, SUMF2, THBS3, TNFRSF9

Column: mmc2.xlsx-Table_S6-Unnamed_255
Genes (39): ACTR3B, ADARB2, AFF2, ALDH3B2, BEND3, CD109, CLIC1, CLPX, F7, FNDC3B, FOXJ2, FPGS, GASK1B, HOXD12, IFNL1, KCTD19, MAPRE2, MCMBP, MPZ, NDUFA2, NKX6-3, PDSS2, PLVAP, PWWP2A, RNF24, RNPEP, RPL12, RTL9, SIN3A, SUMF1, TAOK2, TBKBP1, TMEM132B, TMEM151A, TTLL1, UEVLD, USP47, VIT, ZNF780A

Column: mmc2.xlsx-Table_S6-Unnamed_256
Genes (38): ADCY6, ADRB1, AHCYL2, AK9, AMBN, ANPEP, CD14, CPD, DCAF16, DENND6B, EOGT, EXT2, FGF21, HNRNPR, INSR, LIN54, LIPN, LYSET, MRPS9, MYF6, NEDD4, NKX6-2, NLGN3, PARN, PDCD6IP, POLR3K, PTH1R, RMND5A, SLC35A2, SNRNP200, SPINT3, SRSF6, STX6, TCEA1, TDRD10, TMEM178A, TMEM231, WDR1

Column: mmc2.xlsx-Table_S6-Unnamed_257
Genes (39): ADAM8, APOOL, ARHGEF37, ARHGEF6, BFSP2, CARD16, CATSPERB, CD248, CDPF1, CNOT6, CNTN6, CRNN, DDN, EEF1A1, EIF5A, ENTREP2, GALR2, HACE1, IQCF5, ITGA7, KLC2, KLF9, MAP7D3, MAPK13, MED30, MRGPRX1, MYL5, OR51E2, PER2, RBM4B, RIC8A, RNF19A, SH2D3C, SRP54, TAF15, TANC2, TRPC3, WFIKKN1, ZNF254

Column: mmc2.xlsx-Table_S6-Unnamed_258
Genes (38): AKR1C2, ALLC, ATAD5, B2M, CAV3, CDC42SE1, CISD1, CREBL2, DEXI, FDX2, FOXC1, GTF3C1, HEXA, IFT57, IKBKB, IKZF2, LETM2, LILRA2, LRIG2, MCEE, MICU3, MYO10, NAP1L4, NEURL2, NINL, PIWIL2, PRB3, RAP2C, SNX14, SRCAP, SYTL3, TM7SF3, TMC2, TTLL7, TTR, UPK1A, UTP25, UVRAG

Column: mmc2.xlsx-Table_S6-Unnamed_259
Genes (39): AGER, AKAP17A, ANKRD44, AP3M1, ATP6V1G1, BMPR2, CA7, CAPN13, CPM, DDX31, DST, FBXO6, FMNL3, GANAB, GHR, HJV, HTR4, INTS2, MED19, MIB2, MMP2, MTHFR, NEIL3, NPIPA7, NPIPB6, OR10G7, OR2AG2, PDZD8, PIBF1, PRSS36, RAB29, SERP1, SLC35G2, TAAR8, UBE2J2, WFDC6, XYLT2, ZNF354B, ZNF586

Column: mmc2.xlsx-Table_S6-Unnamed_260
Genes (39): ACADVL, ACKR2, ADO, CCL26, CHRNE, CPOX, DSPP, F5, GDPD1, HLA-DOB, HNRNPL, IKZF1, INO80, IPMK, KDR, KLHDC1, KLHL41, KMT5A, KPTN, KRT35, KRTAP4-3, OR13C5, OR8I2, PAH, PLCE1, PRXL2B, PTPRS, RBKS, SENP5, SHCBP1L, SRGAP2, SUGP2, TBX10, TLX1, TMEM50B, TRPT1, UBXN1, UNC45B, XIRP1

Column: mmc2.xlsx-Table_S6-Unnamed_261
Genes (38): ADGRV1, AGFG1, ATP6V0A2, C1QTNF12, CBLL2, CCDC30, COMMD6, COQ2, CRYBB3, DMAC1, DRG2, FGF16, FUT8, HMGA1, IMPACT, IPO13, KCNH2, KIAA0319L, KLHL15, LRAT, NOXO1, NPHP1, PAIP1, PSMD13, R3HDM2, RPLP2, SEC22A, SIGLEC5, SLC38A6, SLC39A7, SMDT1, SNTA1, TIGD5, TMEM102, ULBP3, WRAP73, ZCCHC13, ZFYVE19

Column: mmc2.xlsx-Table_S6-Unnamed_262
Genes (36): ADGRL4, ALPK1, ARHGAP9, ARMCX1, ARPP19, BHLHE23, BMF, CD300A, CDK2AP2, F2, F8, FGFR1, FHL2, H2AC4, HNRNPC, HPRT1, INPP5A, METTL2A, MSTN, NTRK1, PABPC1L, PRPF3, PRPS2, RASD1, RIGI, RPA4, RRBP1, SLC16A1, SORBS2, TAS2R60, TBC1D24, TPMT, VPS39, WNT3, ZFP91, ZNF251

Column: mmc2.xlsx-Table_S6-Unnamed_263
Genes (38): ABCB10, ACHE, ADAMTS17, ADGRE2, AIFM1, AKAP10, ARHGAP5, BICDL2, BTF3, CEP85, CFAP36, CITED4, COX7C, CTSK, CYP4A11, DCAF5, ELMO1, FJX1, GRTP1, HECW2, JCHAIN, MBTPS1, MCM3AP, MSL2, MXRA5, OAZ2, PDE6B, PHF5A, PPFIBP1, PPP3CC, PRELID1, PRICKLE2, RALGPS1, TAPBPL, TREX2, TSSK2, VSIG8, ZCCHC7

Column: mmc2.xlsx-Table_S6-Unnamed_264
Genes (36): ABCC5, BRICD5, CCNE2, CLEC16A, COL5A3, DPP9, DUSP6, FAM111A, FAM135B, FBXO30, GASK1B, GINS3, GPR61, GSTT1, HEMK2, IL4R, KSR1, LCP2, LRRN4, MBLAC2, MTMR1, OR51I2, OR51L1, PELI2, PLIN1, RABL3, RBM45, RNF19B, RNF216, SEC61A2, SEL1L2, SLCO6A1, TSPAN3, USF2, VCAM1, ZZEF1

Column: mmc2.xlsx-Table_S6-Unnamed_265
Genes (36): APOL1, ARHGAP24, ASNS, BCAT1, CENATAC, CEP89, CHGB, CHIC1, CPD, CRYAA, CTSE, DIO3, DMXL1, DOCK6, EIF4E2, FAM219A, FER, H2AC15, MMP25, NRAP, PIGM, PLEKHH1, PMM2, PRKAA1, PROK2, RRAS2, SIRT3, SNX12, TEAD2, TMEM222, TPRA1, TRAF3IP2, TRPM2, TSLIG1, ZNF469, ZP1

Column: mmc2.xlsx-Table_S6-Unnamed_266
Genes (38): ACTL6A, AFG2B, ALDH7A1, BNIP1, CAPRIN2, COASY, CYP3A5, DDTL, DIAPH2, EMCN, FXR2, GCLM, GRIN3B, GSTM3, IFI27L2, IL17RD, KCNH1, KLF9, LCNL1, LRRC73, MAP2K7, METAP2, PDIA6, PEAK1, PLXNA2, PPARD, PPP2R5E, RALGPS2, SF3B1, SLC25A45, STX5, TGFBRAP1, TMEM229A, TPRX1, TSPYL5, UTP14A, ZGLP1, ZMAT4

Column: mmc2.xlsx-Table_S6-Unnamed_267
Genes (37): ACTL7A, ALG13, CALCOCO2, CBR3, CMTM3, DTWD2, DUSP15, EIF1, EPS8, FANK1, FBN3, FREM2, GIPC1, GNL2, GRIK1, HEPHL1, IP6K1, ITPKB, KIF1B, METTL4, NPC2, PCDH9, PFKFB1, RBCK1, RGR, RPGRIP1, SIK2, SNX14, SRGAP1, TRIP12, TRPV3, UBE2Q2, VPS25, VWA5B2, YPEL4, ZNF185, ZNF557

Column: mmc2.xlsx-Table_S6-Unnamed_268
Genes (36): ABL2, CCT8, CRIPT, CSKMT, CYFIP1, DENND6A, FAM170A, FEM1A, FFAR3, GEN1, H6PD, HSPA5, KIAA1755, LRRC42, LYPD3, MINPP1, NPPA, OR2T6, PFN4, RAVER1, RCCD1, RFX4, RGS19, RSPH14, SERP1, SLC9B1, SPR, SUPV3L1, SZT2, TAF1A, TMEM14A, TMEM183A, TUBA3D, USP43, ZC3H18, ZNF35

Column: mmc2.xlsx-Table_S6-Unnamed_269
Genes (38): ABCB11, ABCC4, ACVR1B, ALG1, ARHGAP18, BPTF, CCDC126, CCN1, CDK12, CHAC2, CIBAR1, CPOX, DNASE1, EPG5, GARIN3, GREB1, H1-3, HPCAL1, HYI, ITLN2, LATS2, MCF2L, MYBPHL, PAGE4, PIK3AP1, PLA2G10, PLGRKT, SAR1A, SLC25A14, SLC41A1, STAP1, STK11IP, SYCE1L, TTC7A, TYROBP, WDR75, ZFAT, ZNF670

Column: mmc2.xlsx-Table_S6-Unnamed_270
Genes (36): ACAA1, ALDH9A1, C1S, CCL24, CDKN2C, CNPY3, CREG1, DAZAP1, DPF2, DYNLT3, FAM135A, HSPBP1, IFT122, IMPACT, MDM2, MT1M, NLRP2, OSGEPL1, PDGFRL, PDZRN3, PMEPA1, PSMA5, QRICH1, SCARF2, SCNN1B, SLC25A15, SMYD5, SORD, TBC1D12, TBX4, TGS1, TMSB10, TSKU, WDR97, ZBTB17, ZDBF2

Column: mmc2.xlsx-Table_S6-Unnamed_271
Genes (35): ATPAF2, BRAF, CBY1, CENPC, CGB7, CIMAP1A, CPSF1, CROCC, FLVCR1, H3C4, HECTD4, HELT, HNRNPA1L2, HOXC13, HPRT1, IKBKG, KCNN3, KRT31, LATS1, MAGED1, MEX3B, NCKAP1, PEX13, PRR23B, RAB11FIP4, RAB15, SEC13, SLC50A1, SNRNP70, STARD3, STAU2, TMEM207, TNRC6C, ZBTB47, ZNF512

Column: mmc2.xlsx-Table_S6-Unnamed_272
Genes (35): ABCB10, ALAD, ARL5B, B3GNT9, BOLL, CABP7, CCDC63, CD5, CDC42EP2, CEP57L1, CHN2, CSTF2T, CX3CL1, DBX1, FBH1, FCRL3, FOXD3, GPR137B, GRIP1, KCNA3, KLHL27, LCN12, MGME1, MSRA, MYO5C, NRSN1, PDE12, PQBP1, PROC, RINL, SCOC, STX18, SULT1C4, URB1, VSIG1

Column: mmc2.xlsx-Table_S6-Unnamed_273
Genes (36): ASB18, ATXN3, CAPN8, CRLF1, DCTN4, FOXR1, GIMAP2, GMPR2, GPR17, GTF3C3, H2BC12, HNRNPUL2, JAK3, KLHDC4, KLHL6, KLK13, LAMA3, MED8, MEF2C, NUTF2, OR1L4, PELI2, PNPLA6, PTPN18, RBM28, RPLP1, SALL1, SHISA4, SNAPIN, SPATA25, SQLE, STAMBPL1, THOP1, TMEM9, TNFRSF13B, ZNF316

Column: mmc2.xlsx-Table_S6-Unnamed_274
Genes (36): ADAM17, C1QL1, CAPN7, CCP110, CETN1, CHRDL1, DMXL1, DYDC2, EIF4ENIF1, ENTREP3, FAT2, GRIPAP1, GTF2I, IGHMBP2, KCNK6, KRT17, MCM5, MEGF8, NLRP12, ONECUT1, PAK5, RAP2A, RPAP1, RTCB, SACK1A, SACK1H, SDAD1, SEL1L3, SF3B4, SLC35F6, STRC, UBXN11, UGT3A2, USP10, WDR48, ZNF37A

Column: mmc2.xlsx-Table_S6-Unnamed_275
Genes (35): AQP11, ARMC1, ATP2A3, BCAS2, BTBD19, CAPN3, CHFR, CHURC1, COASY, CRACDL, ERC1, FATE1, KIF13A, LRRC61, LRRC75A, MC3R, MPPE1, MRPL20, NBPF8, NFE2L1, NTN3, PCYOX1L, PLSCR5, PRPF6, RBSN, RPUSD3, SCAND1, SIM2, SLC16A11, SLC39A9, TARS3, TCF4, TENT4A, TSPAN31, ZNF417

Column: mmc2.xlsx-Table_S6-Unnamed_276
Genes (35): ADAMDEC1, ALG10B, APBA3, APLF, BPIFB3, CASQ1, CCDC17, CFLAR, CRIP3, DHRS9, ERCC3, GPAT4, GSPT2, H4C3, IVL, LRRC55, MYRFL, OSER1, OSTC, PCSK1N, PDE4D, PDHA1, PRMT7, PSENEN, RPRD1B, SART1, SCTR, TAS2R43, TTC17, UBE2Q2, UQCRH, WDR83, WHR1, YBX2, ZNF540

Column: mmc2.xlsx-Table_S6-Unnamed_277
Genes (37): CCNL2, CD244, CDK8, CMC2, COX6C, DCTN5, DPF1, EDA, ELAC2, GALNT6, GPR143, HSPA12A, IL21, KATNIP, KIAA1586, KRTAP20-1, LIPA, MKKS, MTO1, MUC6, NHERF4, OR7G1, PAQR9, PCDHGB2, PMAIP1, QKI, RANBP1, RIPK3, RNF26, RSL1D1, SETD2, SIX5, SOBP, SSB, TKTL1, TMT1B, TRAF1

Column: mmc2.xlsx-Table_S6-Unnamed_278
Genes (37): AFAP1L1, ALOX12B, ATP5IF1, ATXN7L3, CHADL, CHCHD7, COX7A2, DTX2, EAPP, EEF2, FAHD2A, HLA-DRA, HMGCS1, LENG8, MTMR2, NIPSNAP1, NRIP2, OR10P1, PDYN, PSMC3IP, PTTG2, RGCC, RRP7A, S100G, SCLY, SLC9A1, SLCO2B1, SNX9, SPATS1, SYNPO2L, TMEM259, TMEM39B, TRPV1, TRPV4, TTI1, TXNDC16, VAV2

Column: mmc2.xlsx-Table_S6-Unnamed_279
Genes (37): ANGPTL2, APMAP, ARRDC4, ARSB, CALCRL, CBLC, CDKN1C, DCLK1, DENND6A, DYRK3, FOXN1, FSTL3, FXYD4, HNRNPM, INO80B, ITGAV, JMJD7, KRI1, LGI2, NEUROD1, NME6, PARD6B, PLAAT3, PPP2CB, PROCA1, QRSL1, R3HDM1, RAD51AP1, RCC1L, ST3GAL4, TLE1, TSPAN1, USP26, UTP3, UTS2B, YEATS2, ZNF514

Column: mmc2.xlsx-Table_S6-Unnamed_280
Genes (36): AACS, ADAMTS18, ARHGAP1, AVP, BUD31, CA12, CBX5, CCDC126, CCNDBP1, COPG1, COX20, EIF4A1, ELOVL4, EPC2, ERICH6, GABRB3, GADD45G, GGT6, GOLGB1, IGFBP4, JKAMP, LTBP4, NAA40, PFN1, PHLPP2, PLXNA3, RMDN3, SLC60A2, TCEAL8, TMEM50A, TRIM11, TXNDC12, UBLCP1, WNT5B, ZNF233, ZNF541

Column: mmc2.xlsx-Table_S6-Unnamed_281
Genes (35): ALG3, B9D1, CABP1, CAPZA2, CATSPERZ, CCNP, CD247, CFL2, CHRD, COPS3, DERA, DLGAP2, DYNLT3, FAM114A2, FNDC3B, GAD2, GRIA4, HFE, KCNH8, KDM5A, LAMTOR4, MAPDA, NPLOC4, PLK3, POGZ, POLG2, POLR3GL, PTER, PYGB, RNASE10, RRP15, TIMD4, TMEM175, TRIM32, ZMAT5

Column: mmc2.xlsx-Table_S6-Unnamed_282
Genes (37): AMZ1, ANAPC15, ASZ1, ATP1B1, CCDC138, CCDC142, CLXN, DUSP28, EID1, FNTA, FSHB, GATM, GDPGP1, IL32, IMMT, ISL1, KDM4B, NARS1, PARN, PEX13, PIGP, PLEKHM2, RALBP1, SERPINA7, SLC24A1, SLC9A5, STAMBP, STK11, TLR1, TTLL12, UROC1, YRDC, ZNF184, ZNF398, ZNF444, ZNF502, ZNF667

Column: mmc2.xlsx-Table_S6-Unnamed_283
Genes (37): AKAP11, ARHGEF6, BTBD9, BTG1, CCL15, CDC42EP4, CHPF2, CIMIP2A, DCAF17, DSG4, ENTPD4, EPB41L5, FHL3, HM13, KCNG3, KRT7, LIAS, LSM14A, NAALADL1, OR52E6, PDE12, PTPRO, SAP30BP, SGCG, SH2D3A, SRD5A3, ST14, STK39, TBCD, TIMM44, TM4SF20, TMEM256, TMSB15B, TNFSF9, TNP2, WWC1, ZC3H12B

Column: mmc2.xlsx-Table_S6-Unnamed_284
Genes (37): ADCY3, AFDN, AFG1L, ALDH3B1, ANKRD13A, APOC3, ARHGEF16, ARID5B, C7, CDNF, DMPK, EIF5, FBP1, FBXL4, GIMAP2, GINS4, GMNN, GPHB5, GPR84, GPRC5C, H2BC15, HUS1B, IFITM5, IL18RAP, MCM4, MRPL13, NDUFS1, OXNAD1, PDE1B, PPCDC, ROCK2, RXRB, SCNN1D, SDC1, SLC25A28, SRCAP, ZAP70

Column: mmc2.xlsx-Table_S6-Unnamed_285
Genes (33): ARL6IP1, ATP2C1, BIN3, C2CD2, CALCA, CALML5, CAPN11, CAPRIN1, CCP110, DCAF1, DHX29, DRC11, EARS2, EIF2S1, ENKD1, GTF2B, HIGD1C, MYBBP1A, NMI, NOVA1, OSR1, RAB29, RETREG1, S100A10, SPATA2L, STX10, SYT17, TMED2, TMEM156, TMEM158, TMEM63A, TXK, VPS4B

Column: mmc2.xlsx-Table_S6-Unnamed_286
Genes (33): ARSG, BRSK2, CLDN22, CLDN7, COMMD4, CREB5, EFCAB12, ESPN, FAM169A, FBXO10, GAB4, GPR137, GPR152, HAVCR2, IKZF1, KCTD11, LACTB2, MCMDC2, MRFAP1, NTPCR, PCDHA6, PICK1, PLXNB1, RBM22, REG3A, SAMSN1, SBF1, SHMT1, SIMC1, TBC1D22A, TENT4A, TP53I13, ZIM3

Column: mmc2.xlsx-Table_S6-Unnamed_287
Genes (36): AKAP12, ALG10B, ANKRD22, ARPC3, ATP6V0A2, CHRND, CIDEA, CNOT3, DAOA, DGKD, DLX4, ELK3, ESR2, HRC, KCTD5, KDM4D, MFSD2B, MRPL57, NHERF1, PDGFC, PDK1, PPIAL4A, PPM1M, PRUNE1, RBMS1, SCAMP5, SERPINB7, SLAIN2, SLC35G6, SLC7A13, TGIF2, THRAP3, UGT8, VMA12, ZNF420, ZNF792

Column: mmc2.xlsx-Table_S6-Unnamed_288
Genes (34): ANKRD55, CNN3, CNP, CYP51A1, DNAJC5G, DPYSL5, FAM216A, GALNT14, ITM2C, KRTAP13-4, LYZ, NELFB, NINJ2, OR6C74, OR7A17, PDS5B, PHKB, PMAIP1, PRPF3, PYM1, RBM26, RIIAD1, SELENOS, SPTLC1, STK40, STYXL1, TFDP3, TIGD1, TPRN, TRADD, UNG, VPS37B, XRCC6, ZBTB14

Column: mmc2.xlsx-Table_S6-Unnamed_289
Genes (35): ALK, B3GNT8, CCL28, CDC23, CELA2A, FAM149B1, FCGRT, FFAR1, FOXB1, GADD45A, GNRHR, GSTP1, H1-4, H2AC20, HDLBP, HMGCS1, HOXA5, HRAS, ISX, KLK6, MBTPS1, MTF2, NKX2-8, PLAGL2, PRICKLE1, RSL24D1, SERPINB2, SGSH, SLC6A15, SOWAHD, TAF8, TAS1R3, TDP1, TMCO5A, UBQLN4

Column: mmc2.xlsx-Table_S6-Unnamed_290
Genes (36): ABHD16B, ADCY10, ADK, AFAP1, ANGPT2, APOA4, CCL21, CFAP251, CHMP4A, CLEC17A, CRB2, CUX2, FAM111A, FPGS, GID4, ITGAV, JOSD1, KIF25, KL, LAP3, OR10A2, OSBPL2, OTX2, PITRM1, POLR1B, PTGS2, RBM14, SOX9, TRAF5, TRIAP1, UBL4B, VPS41, WDR73, ZFPM2, ZMYND15, ZNF48

Column: mmc2.xlsx-Table_S6-Unnamed_291
Genes (35): ACAD8, AHRR, ALS2CL, ARB2A, ARHGAP24, CEACAM1, CYRIA, DNASE1L3, EGFR, EPC2, G2E3, GDF2, GOLIM4, GTPBP4, IL20RB, ISG20, LRRC2, LRRC23, LYZL4, MRPS9, MYO1H, PDE10A, PIP5K1A, PLCL1, PXDC1, RETSAT, RFC3, SLC11A1, SLF1, SMIM20, SPRY1, TCAP, URGCP, ZFP3, ZNF619

Column: mmc2.xlsx-Table_S6-Unnamed_292
Genes (35): ANKRD24, AVPR1B, CA5A, CAPZA2, COX4I2, CRLF2, CYP3A5, DYM, GPR119, HTATSF1, IFFO2, INSM1, KCNRG, KCTD7, MTCH1, NDUFAF1, OBSCN, OGFOD2, PAGE3, PLLP, PNPLA5, PRMT5, PSMB10, PSMD9, RFX2, SETBP1, SIX2, SUPT20H, TMEM38B, TP63, TSN, WNT16, ZFYVE21, ZNF426, ZNF75A

Column: mmc2.xlsx-Table_S6-Unnamed_293
Genes (34): BECN1, CASZ1, CDPF1, CLOCK, CRYBG3, DGCR2, EXOSC1, FLRT3, FNTA, GLUL, GPAM, GRAPL, INHA, INSL3, LAMC1, MAT1A, MFAP3, MICALL1, MLLT10, NAT9, OR51B6, OTUD5, PAPOLB, PHYHIP, PLEKHG4B, PRSS35, RFLNB, ST13, ST8SIA2, STMN1, TINF2, TMEM94, TSPAN32, ZBBX

Column: mmc2.xlsx-Table_S6-Unnamed_294
Genes (34): AAMDC, AKAP11, BCCIP, CAMK1D, CFAP45, EIPR1, FDX2, GH1, GNPTAB, HUNK, ICOSLG, KAZALD1, KIF21B, MAOA, METTL21A, MNAT1, MPPED2, MS4A15, NBEAL1, NOC2L, OR10C1, PATJ, PDE6D, PKM, PNPLA1, RAB28, RCOR3, RILPL1, SLC16A5, TP53BP1, TRIP12, TSR1, WWTR1, ZFYVE26

Column: mmc2.xlsx-Table_S6-Unnamed_295
Genes (35): ADCY3, ANGPTL4, ARHGAP28, ARSD, ATAD3C, ATOH7, CACNB2, CD163L1, CDA, CFAP47, CIP2A, DCUN1D3, FAM209A, GGH, HSF2BP, INCA1, KLHL13, LARP4, LIMS2, LSM6, MAMSTR, MON2, NLRP2B, NPIPA7, OR4B1, PCNX3, PELO, PFN4, PSMB4, RAP1GAP, RPTOR, SEC31B, TFB1M, TMEM59, TOMM70

Column: mmc2.xlsx-Table_S6-Unnamed_296
Genes (35): AGPS, ARHGAP27, ARL6IP1, COL12A1, CXCL3, DCAKD, EMC4, EME2, FOXD4, HELLS, HLA-DPA1, IFNA7, LMBR1, LZTR1, MGRN1, MOCS1, MORN5, MRPS10, NEUROG3, NUP88, PIK3AP1, PKN3, POGK, PRXL2B, PSMB9, RGS6, RXYLT1, SACK1G, SAT2, SCARB2, SPRR2G, SYNPO, TOR4A, TRHDE, ZMYM3

Column: mmc2.xlsx-Table_S6-Unnamed_297
Genes (35): APCDD1L, CETN2, CFAP100, CHAC1, CLDN12, CLIP2, CORO2A, DDX46, DECR1, DNAAF5, DNAJC19, GRID2IP, GSDMB, IKZF3, IVD, JCAD, KRTAP3-1, LAIR1, MFGE8, OR51M1, PACSIN1, PAPPA, PGGHG, PRR23A, PSMA1, QRICH1, RGPD4, SAMSN1, SLC15A4, SLCO4A1, SNN, STX4, TTC9, ZFYVE19, ZNF707

Column: mmc2.xlsx-Table_S6-Unnamed_298
Genes (35): ADAP2, ALMS1, CARD6, CD226, CDK2AP2, CEACAM20, CFAP92, CHAD, CLASRP, CNTN1, ELK3, ENO2, HECTD4, KIF12, LCOR, MICAL3, MTNR1B, NOD1, OR10G3, PLS3, PPDPF, PSMD10, RAB11FIP2, RIMKLB, SAMM50, SLC10A1, SLITRK4, SMTN, SPRR4, TCTN2, TPSG1, VMP1, WASF1, ZNF615, ZNF789

Column: mmc2.xlsx-Table_S6-Unnamed_299
Genes (32): AIFM1, C1QA, CHRNA9, CMTM8, DHRS7C, DUSP18, EFHC2, GAL3ST3, GDPD5, KLHL34, MAMDC4, MED21, MGME1, MNMIP1, MYH15, MZT1, NHLRC2, PDS5B, PTPRG, RFC1, RNF180, SAGE1, SIK3, SNAPC1, SRXN1, ST8SIA4, SV2C, TDP2, TMED8, TMEM121B, TSNARE1, VTI1A

Column: mmc2.xlsx-Table_S6-Unnamed_300
Genes (35): ADAMTS5, ASTE1, CBLB, CCDC74A, CPXM2, CYP8B1, FETUB, G3BP1, GABPB1, GPATCH2, GSS, HSPA4, IL23R, LCE1E, LRRC14, MARF1, MCRIP2, MED17, NMRK2, NRM, NUCLEOLIN, PLIN5, PTK6, RAB4A, RBM28, RNF216, RSL24D1, SCML1, SREBF1, TET3, TNS3, TREH, UNC13C, ZNF134, ZNF572

Column: mmc2.xlsx-Table_S6-Unnamed_301
Genes (34): ADAM17, CGRRF1, CHRM5, EPB41L2, FNDC7, HPSE2, HSD17B8, KCND1, KLK4, KRTAP19-3, LAT2, LSM14B, MBIP, NNMT, PTGS2, PUS1, RASGEF1B, RBM3, RTKN, SAMD4B, SLC5A9, SMURF2, ST7L, STAG3, STARD7, TAGAP, TERF2IP, TH, TIFA, TMEM14C, TNK2, TRAPPC9, USP22, ZBTB9

Column: mmc2.xlsx-Table_S6-Unnamed_302
Genes (32): ALDH3A1, ARHGAP29, AVPR2, CD93, DBT, DELE1, DMBT1, DRC12, FBXL15, G2E3, GNB4, LDB1, MUC12, NR1D1, NR5A2, OPLAH, OR6C6, PACRGL, PPCS, RBSN, RELA, SEC14L4, SF3A3, SIRT3, SKAP2, SLFN13, TMEM184C, TRIM40, TXNRD3, ZBTB42, ZIC3, ZNF793

Column: mmc2.xlsx-Table_S6-Unnamed_303
Genes (33): ACTL8, APOE, BTBD8, CLEC2D, ERICH6B, ESM1, GCFC2, GRK4, HDAC7, IFT52, KCNC4, KLF7, LCN1, NKIRAS1, P2RX2, PAK1IP1, PCNT, PDHA1, PEG10, PEX5, PPARD, PXT1, RAB5C, RRAS, SLC39A10, SLC39A11, SLC9D1, SQSTM1, TRPV2, TSN, WDR25, ZKSCAN8, ZSCAN16

Column: mmc2.xlsx-Table_S6-Unnamed_304
Genes (30): APOL2, B3GALNT1, CACTIN, CCDC15, CELF1, CKMT1A, FAM107B, FEZF1, HOXC10, IQCB1, LCE1C, MAGI2, MMP15, MNDA, MYO5B, NPTXR, ODAD1, PFAS, PPME1, PRDM15, RNF20, SCD, SGK1, ST13, STAB1, TAF3, TBC1D32, TIMELESS, ZC2HC1A, ZNF419

Column: mmc2.xlsx-Table_S6-Unnamed_305
Genes (33): AIMP1, ALG14, ANGPT1, ANKRD1, APLNR, ARHGAP23, ASPH, COPG2, DNAJC22, FAM219B, GGA2, GJD4, GM2A, HACD4, ICAM4, LTA4H, MIA2, ORAI1, PLEKHG5, POR, RBP2, RCOR3, RRP12, SETD2, SLC26A6, SLC6A16, SLC9A2, SPCS2, SSH2, SUPV3L1, TMEM33, VNN2, ZNF490

Column: mmc2.xlsx-Table_S6-Unnamed_306
Genes (32): ABCA7, ADIRF, BPNT2, CABLES2, CFAP46, CHML, CNTN2, CNTN5, COL8A1, ELK4, FUT3, HYI, INSYN2B, KCNIP2, KRT19, LPGAT1, MON2, NECTIN1, NIPSNAP1, NR4A2, OXER1, RAPGEFL1, RBM5, RECK, SAMD12, SPOCK2, SRY, TAF2, TMEM242, TP73, TRAK1, TUBB4A

Column: mmc2.xlsx-Table_S6-Unnamed_307
Genes (33): AGPS, APOBEC3D, ASPHD1, ASXL1, CD1A, CDH6, CEMIP2, CLUL1, GJA3, GSTT4, H1-7, IL1RAP, KRTAP12-3, LIMD2, MAFK, MICALL2, PAQR8, PCMTD1, PGAP2, PI4K2B, PLA2G2D, PLN, PRSS12, PSMA5, PSMA8, RAB20, RNF39, RNF4, SLC27A1, ST3GAL2, STK25, VPS45, YEATS2

Column: mmc2.xlsx-Table_S6-Unnamed_308
Genes (33): ALOXE3, ATP10B, BICD2, CAPNS1, CHRNB1, COQ8A, CROCC, DNMBP, GTF2H1, HBS1L, HORMAD2, HTR5A, IFT22, KAT7, LHFPL6, LSS, LZTFL1, MBD6, OLFML1, OR51D1, OXSR1, PTGIS, PTP4A3, RHBDD1, SEZ6L, SLC15A4, SOX12, SWI5, TLR7, TXLNG, UCN, WDFY1, ZDHHC7

Column: mmc2.xlsx-Table_S6-Unnamed_309
Genes (33): ADGRG6, ARC, BEST1, BRAP, CD5, CIAO2A, CLCN1, CNPY4, CYTH4, DEFB113, DMRT2, DNAJC30, DRC1, EIF4A1, ENTR1, FAM222B, GPX6, IL31RA, KLHDC8A, KY, MAST4, NOBOX, PMS2, POLR1G, RAB11FIP2, RALA, RASAL2, RBBP5, RGS20, SHQ1, SLA2, UNKL, VAMP1

Column: mmc2.xlsx-Table_S6-Unnamed_310
Genes (31): ASH2L, CACNG8, CAVIN4, CDX1, COXFA4L2, CSNK2A2, DCAF8, ELP4, FAM114A2, GPR173, GPR6, JAML, KIAA1549L, LNX2, LTB4R, MAPRE1, MITF, MROH7, MZT1, NECTIN4, PLPP7, RAPGEF5, RBM18, SCAMP2, SHPRH, SIDT1, TAS2R38, TP53I3, WNT7B, ZNF516, ZNF575

Column: mmc2.xlsx-Table_S6-Unnamed_311
Genes (32): ADGRE3, ADRB3, ARFGAP2, BRINP1, CBLB, CMTM7, CYB5R5, DDR1, DSCAM, EIF4A2, ERMAP, FGD2, KCTD9, KLHDC4, MGAT5B, NEDD1, OR6M1, PATE4, PDPK1, PPP1R12C, PRLHR, RAB3IP, SDR39U1, SERPINF2, SLC4A10, SMARCA1, SOCS5, STAMBP, TBXAS1, TGM4, THG1L, ZKSCAN4

Column: mmc2.xlsx-Table_S6-Unnamed_312
Genes (32): AMER3, ARMCX5, ARPC5L, C1QTNF6, CAMTA1, CDK5RAP3, DNAJC21, DSG2, EFTUD2, ELOA2, FBN2, GPAA1, GPR179, GUCA2B, HACL1, HSDL1, IL17A, KRT80, LIAS, MTG2, MTRR, MVP, PIK3R5, RBM3, RSU1, SDC3, SLC16A9, SLC66A3, SP140L, TCTN1, TEF, TUBGCP4

Column: mmc2.xlsx-Table_S6-Unnamed_313
Genes (32): AKAP8, BMAL1, BORCS5, CASP1, CCNY, DHRS12, EEF1AKMT1, FAM110D, GAA, GCC1, GNB4, IBA57, JPH2, KNOP1, MCM4, NANS, OR5M11, PDE7B, PDHA2, PFDN4, PIANP, PRR5L, RNF112, RPAP1, SYF2, TDRKH, TP53INP2, TRAFD1, UGCG, WDR17, ZNF616, ZNF800

Column: mmc2.xlsx-Table_S6-Unnamed_314
Genes (30): BAIAP2L1, BCO2, C2CD2, CKAP5, CNOT12, CRB3, CYP27A1, ENY2, ERI3, FLRT1, GIT1, HPCAL4, LAMC2, LIMK2, LPAR3, MED28, NIPSNAP3A, PPIL3, PRAMEF10, RPUSD3, SH3BP5L, SLC27A6, SLC39A10, SPECC1, SRP72, STK35, TCF23, TRAF4, USP1, ZNF410

Column: mmc2.xlsx-Table_S6-Unnamed_315
Genes (32): ATP5MGL, AVL9, BRSK2, CACNG6, CSNK1D, DCST1, DCUN1D1, DENND1B, DENND2C, DNMT3L, EDNRB, FAM107B, GPR52, HOMEZ, HSD17B7, METTL25B, MOXD1, NUP35, PARD6A, PLEKHF2, PRMT7, RASL12, RGS13, SLC35B3, TMEM218, TRIP6, TRMT11, TSPAN16, TXNDC2, YWHAE, ZNF256, ZNF71

Column: mmc2.xlsx-Table_S6-Unnamed_316
Genes (32): ADH6, AGO1, ANKRD7, ART1, CAND1, CLCN7, CMTR1, CNOT3, ELAC2, G6PC2, GPN3, LAMP1, LNPK, MBD3L1, MTAP, ORC5, PCOLCE, SAMD1, SLC29A4, SNW1, STAT2, SUSD5, SVIL, TIGD3, TMEM33, TRAPPC13, TTLL6, TULP2, VSTM1, WNT5A, ZNF382, ZNF90

Column: mmc2.xlsx-Table_S6-Unnamed_317
Genes (30): AGPAT5, CDK19, CNR1, FAHD2A, GATAD1, GLO1, IGDCC3, IRF3, KRTAP8-1, MAPKAPK3, MIPEP, MTCH2, NAGLU, NECAB1, NIPSNAP3B, P2RY1, RCHY1, RECK, SCRN1, SEMA6B, SPACA7, TIGD1, TJAP1, TTBK2, TULP4, UBE3C, UCHL1, XRRA1, ZDHHC2, ZNF107

Column: mmc2.xlsx-Table_S6-Unnamed_318
Genes (32): ACTR5, ALDOB, ARMC7, ATG5, CA14, CDK9, CLYBL, DHX15, FAM114A1, H1-4, HAPLN4, JMJD7, KIAA0319, LALBA, MBTPS2, MRM2, NANOS2, NOVA2, NUDT7, PCMTD1, PRKRA, PROKR1, PYCR1, RAB12, RNASEH2C, RORC, TCEANC, UBE2N, WIPF1, ZBTB46, ZNF317, ZNF786

Column: mmc2.xlsx-Table_S6-Unnamed_319
Genes (33): ANGPT2, ATP12A, CCIN, CCN5, DAZAP2, DGKG, KRTAP5-7, NOM1, PABPN1, PARL, PLXNA3, PRRG3, RAPGEF6, RFPL4B, RHPN2, RNF220, RUBCNL, SCARA3, SCUBE1, SERPINB11, SLC37A2, SLC38A5, SREK1IP1, TAF1C, TEX29, TRIM66, TSLIG3A, TWSG1, UBE2E3, USF1, WDFY1, ZKSCAN2, ZNF738

Column: mmc2.xlsx-Table_S6-Unnamed_320
Genes (32): ALG3, AQP4, ASCL4, CEP104, CIAO2A, COPS7B, CPA2, CYP2U1, FBXO17, FTSJ3, GNB1L, IFT27, KRABD1, NHSL1, NKX6-1, NLGN2, NRBP1, NUSAP1, OBSL1, PCDHA1, PCGF5, PIP5K1A, PTEN, PVR, SANBR, SRP19, TAMALIN, TEX38, TMEM258, TXLNB, YIPF5, ZNF160

Column: mmc2.xlsx-Table_S6-Unnamed_321
Genes (31): ABHD13, ACTA2, ADAM20, APAF1, ATAT1, BMP4, CCDC112, CDH5, CHST5, CMBL, CYP4F8, DHX30, DMWD, EID1, FOLR2, GNG13, HAUS4, HMGN5, JDP2, LRRC34, LRRN3, NOD2, PPP3CA, RBM18, RFX7, SCT, SH2D4A, SLC6A20, TSC22D2, TTC5, ZNF426

Column: mmc2.xlsx-Table_S6-Unnamed_322
Genes (32): B3GALT2, BMP3, CAPN10, CLOCK, CRX, CYSTM1, DRAXIN, FCN2, FNBP1L, GCSAM, H2AC1, HGFAC, KRTAP2-1, KRTAP7-1, MAP6, MRPL35, MTHFD1L, NEDD1, NHLRC4, PGBD4, PHF20L1, PITPNM1, RAB36, SASH3, SH2D3A, SLC4A1AP, SNX4, SPRY2, SYN1, SYT2, TTC31, ZCCHC10

Column: mmc2.xlsx-Table_S6-Unnamed_323
Genes (32): ACKR5, ALPI, BATF, BCCIP, BCKDHB, CCHCR1, CELF2, CLDN8, DLAT, EGR2, FAABTP, GCAT, GEM, IFT172, KRTAP5-2, L3MBTL3, MAPK14, NASP, OR10H3, PHGR1, PIGG, RHBDL2, SH2D7, SLC18A3, SLC66A3, STK16, TMEM140, TMEM185A, USB1, USP21, WARS2, ZZZ3

Column: mmc2.xlsx-Table_S6-Unnamed_324
Genes (31): ARHGAP42, CACNB2, CCNY, CNNM2, DOCK10, DOHH, E2F4, E4F1, FAM217A, GLRA3, GNB3, IL7, JMY, KCNQ2, LMTK1, MAGEB18, MAP3K19, MRPL34, OR52K2, PPP2CA, PTS, PUM3, RGL2, RNMT, SARAF, SIGMAR1, SLC25A28, SPPL2B, TAS2R13, UNC5A, ZDHHC8

Column: mmc2.xlsx-Table_S6-Unnamed_325
Genes (32): ACY3, CBX1, CHD1L, CLN8, CYB5B, ENDOD1, EXOSC9, FGF18, GAS1, GLOD5, HILPDA, IQGAP3, ITPRID1, KCP, KIF2A, LIMCH1, LPAR1, MAP1LC3A, MYBBP1A, OLA1, RRAGA, SLC4A3, SPATA31C2, SRP72, TIAL1, TMC8, TMEM164, TMEM254, VPS13D, WBP11, ZNF552, ZNF708

Column: mmc2.xlsx-Table_S6-Unnamed_326
Genes (31): ART5, BRWD3, CRY1, CRYBA2, ETNPPL, FCHSD2, IL10, KATNBL1, LSAMP, MB21D2, MST1, NGDN, PCBP2, PCDHB6, PDK3, PDSS2, POGK, PRDX5, PROX1, RAD51B, RNF43, RPS16, SDHAF3, SETD3, SLC35B3, SPMIP9, SRP9, TAF9B, TNNC1, TP53I13, VNN1

Column: mmc2.xlsx-Table_S6-Unnamed_327
Genes (31): ADAMTS2, AMBRA1, AP1S3, CAND1, CDC7, CNMD, CYTL1, DAP, DECR1, FAM221B, GALNS, IGF2BP3, MNX1, NDUFB5, OR5AN1, OR5W2, ORM1, P4HA1, RSPH6A, RUNDC1, RXFP3, SYTL1, TGIF2, TMEM44, TRAF3, TRAF7, UBTD1, WSCD2, ZBTB12, ZNF239, ZNF322

Column: mmc2.xlsx-Table_S6-Unnamed_328
Genes (30): AGPAT5, ANKRD18A, APOOL, ATP8B2, BEND3, CACNA1E, DPH6, GOT1L1, GPR148, IFNE, MAP3K6, MRPS31, MS4A6E, NEK10, NELFB, OR13A1, PLS3, RBM12B, REXO2, SLC35A4, SLC39A13, SORCS2, SPATS2, SPEF1, SPRR3, TIGD6, TRIM59, UTP23, ZNF74, ZNF878

Column: mmc2.xlsx-Table_S6-Unnamed_329
Genes (32): ANAPC2, ATG5, BSND, CAMSAP1, CENPO, CHST15, DENND2B, DENND4B, DTYMK, FAXC, GASK1A, HDLBP, IGFL3, KPNA1, MCEE, MYO3A, NLRP7, NUCB2, OR11H6, PCDHGA9, PHLPP1, PSG4, RSRC1, SAP130, SLC8B1, SOAT2, SRCIN1, SRSF8, TRIM77, TRIT1, VTI1A, WDR36

Column: mmc2.xlsx-Table_S6-Unnamed_330
Genes (32): ADAM12, ASTE1, BRMS1L, CHMP4A, DDX31, DEFB136, DHRSX, EGFLAM, EIF2AK4, FBXO39, HTR3A, IRX5, KCTD20, KIRREL1, LYPD5, NANOG, NDUFB2, NGRN, PPP1R13L, PPT2, RAB11B, RAD54B, RSBN1, SLC15A2, SMURF1, STAC2, SUB1, TBC1D2, TEX2, TSPAN17, UBP1, ZNF709

Column: mmc2.xlsx-Table_S6-Unnamed_331
Genes (29): ADAMTS13, ANKRD12, ANKRD42, AQP8, ASPDH, BCOR, CMYA5, COPS2, CREBBP, EYA2, FHIP1B, GAGE1, GTPBP4, H2AC25, HSBP1L1, KCNMB3, KRT6B, LDLRAD3, LGALSL, MSMP, NCOR2, OSTF1, PKD1, RAPGEF6, SFXN1, SLC22A6, SLC4A8, USP22, USP53

Column: mmc2.xlsx-Table_S6-Unnamed_332
Genes (31): ARPC2, ARSK, CBL, CTPS2, DELE1, DUSP26, EPOR, FAM32A, FOXR2, KCNH3, KCTD7, KYNU, MYL5, NANOGP8, NCR2, NDRG2, NFKBIZ, NOCT, NOP58, OR2A2, ORC4, PCGF5, POLR2D, RCN2, RNPS1, SBDS, SNED1, SNRPA, TFAP2C, TMBIM1, TOPAZ1

Column: mmc2.xlsx-Table_S6-Unnamed_333
Genes (31): ABHD13, ACKR3, ASB6, DCAF4, DCTD, DRC2, ELMOD3, ENPP5, GPR75, HNRNPL, IER3, KCNJ9, LRIG2, MPPED1, MSRB2, NDRG3, OR10A4, PCDH15, PDHX, PRKCI, PRSS16, RIMS3, SAP18, SLC35E4, SOX11, SPIN4, TBC1D2B, TICRR, TRIM42, UNC45A, ZSCAN16

Column: mmc2.xlsx-Table_S6-Unnamed_334
Genes (30): AP1S1, AP3M1, APOBEC2, ARMCX2, ASPNAT, BOLA2, CBFA2T3, CDC40, CFAP44, ENGASE, ERP27, HOXA1, IFITM10, INTS13, MYL10, NAT9, PDHX, POMK, RNF212, SCD, SCUBE3, SENP1, SLC67A1, SNX4, SYBU, TMX1, TNFRSF10C, TRIM65, TULP1, ZNF250

Column: mmc2.xlsx-Table_S6-Unnamed_335
Genes (32): ADGRV1, ANGEL2, CBX6, CCL26, CDH13, DLAT, DPT, DSTYK, EIPR1, FBXW10B, GSTM4, IL1B, INTS13, KANK3, MBD2, MIA2, MOB1B, NEB, PLD5, PRPH2, RARB, RIPOR3, SFTPC, SLC75A1, SLIT2, SNAP91, SRPK3, TAF1B, TMEM59L, ZNF100, ZNF224, ZNF706
